Paper: PMC11324423
Gene lists read by software from the paper's tables and supplementary files (Rummagene). Names were converted to human gene symbols, whatever the organism studied; row order is not kept.

Column: Table_1.xlsx-Supplementary_Table_1-Unnamed_1
Genes (568): AATF ABL1 ACAA2 ACKR3 ACVR1 ACVR1B ADORA1 AEN AGT AGTR2 AIFM1 AKT1 ANXA6 APAF1 APPL1 AR ARHGEF2 ARL6IP5 ARMC10 ARRB2 ASAH2 ATF3 ATF4 ATM ATP2A1 ATP2A3 ATP5IF1 AVP BAD BAG3 BAG5 BAG6 BAK1 BAX BBC3 BCAP31 BCL10 BCL2 BCL2A1 BCL2L1 BCL2L10 BCL2L11 BCL2L12 BCL2L14 BCL2L2 BCL3 BCLAF1 BDKRB2 BDNF BECN1 BID BIK BIRC6 BLOC1S2 BMF BMP4 BMP5 BMPR1B BNIP3 BNIP3L BOK BRCA1 BRCA2 BRSK2 BTK CAAP1 CASP1 CASP10 CASP12 CASP2 CASP3 CASP4 CASP5 CASP8 CASP8AP2 CASP9 CAV1 CCAR2 CCK CD14 CD24 CD27 CD28 CD38 CD3E CD44 CD5 CD70 CD74 CDIP1 CDKN1A CDKN2D CEBPB CFLAR CHAC1 CHCHD10 CHEK2 CIB1 CIDEB CLU COA8 COL2A1 CRADD CREB3 CREB3L1 CRH CRIP1 CSF2 CSNK2A1 CSNK2A2 CTH CTNNA1 CTSC CTTN CUL1 CUL2 CUL3 CUL4A CUL5 CX3CL1 CX3CR1 CXCL12 CYLD CYP1B1 DAB2IP DAP DAP3 DAPK1 DAPK2 DAPK3 DAPL1 DAXX DBH DCC DDIAS DDIT3 DDIT4 DDX3X DDX47 DDX5 DEDD DEDD2 DELE1 DEPTOR DIABLO DIDO1 DNAJA1 DNAJC10 DNM1L DPF2 DYRK2 E2F1 E2F2 EDA2R EIF2AK3 ELL3 ENO1 EP300 EPHA2 EPO ERBB3 ERCC6 ERN1 ERN2 ERO1A ERP29 EYA1 EYA2 EYA3 EYA4 FADD FAF1 FAIM FAIM2 FAM162A FAS FASLG FASTK FBH1 FBXW7 FEM1B FGA FGB FGF10 FGFR1 FGFR3 FGG FHIT FIGNL1 FIS1 FNIP2 FSTL1 FXN FYN FZD9 G0S2 GABARAP GATA1 GATA4 GCLM GDNF GFRAL GGCT GHITM GNAI2 GNAI3 GPER1 GPX1 GRINA GSDME GSK3A GSK3B GSKIP GSTP1 GZMB HDAC1 HERPUD1 HGF HIC1 HIF1A HINT1 HIP1 HIP1R HIPK1 HIPK2 HMGB2 HMOX1 HNRNPK HRAS HRK HSPA1A HSPA1B HSPB1 HTRA2 HTT HYAL2 HYOU1 ICAM1 IFI16 IFI27 IFI27L1 IFI27L2 IFI6 IFNB1 IFNG IGF1 IKBKE IL12A IL19 IL1A IL1B IL2 IL20RA IL33 IL4 IL6R IL7 INCA1 ING2 ING5 INHBA INHBB INS ITGA6 ITGAM ITGAV ITM2C ITPR1 ITPRIP IVNS1ABP JAK2 JMY JUN KDM1A KITLG KRT18 KRT8 LCK LGALS12 LGALS3 LRRK2 LTBR LY96 MADD MAEL MAGEA3 MAP2K5 MAP3K5 MAPK7 MAPK8 MAPK8IP1 MAPK8IP2 MAPK9 MARCHF7 MAZ MCL1 MDM2 MELK MFF MIF MKNK2 MLH1 MLLT11 MMP9 MNT MOAP1 MPV17L MSH2 MSH6 MSX1 MUC1 MUL1 MYBBP1A NACC2 NANOS3 NBN NCK1 NCK2 NDUFA13 NDUFS3 NFATC4 NFE2L2 NGF NGFR NHERF1 NKX3-1 NLE1 NME5 NMT1 NOC2L NOG NOL3 NONO NOS3 NOX1 NR4A2 NUPR1 OPA1 P2RX4 P2RX7 P4HB PAK2 PAK5 PARK7 PARP1 PARP2 PAWR PCGF2 PDCD10 PDCD5 PDCD6 PDIA3 PDK1 PDK2 PDPK1 PDX1 PEA15 PELI3 PERP PF4 PHIP PHLDA3 PIAS4 PIDD1 PIH1D1 PIK3R1 PINK1 PLAGL2 PLAUR PLEKHF1 PLSCR3 PMAIP1 PML POLB POU4F1 POU4F2 PPARD PPIA PPIF PPM1F PPP1CA PPP1R13B PPP1R15A PPP2R1B PPP3CC PPP3R1 PRDX2 PRELID1 PRKCA PRKCD PRKDC PRKN PRKRA PRODH PSEN1 PSMD10 PSME3 PTEN PTGIS PTH PTPMT1 PTPN1 PTPN2 PTPRC PTTG1IP PYCARD QARS1 RACK1 RAF1 RB1 RB1CC1 RBCK1 RELA RET RFFL RHOT1 RHOT2 RIPK1 RIPK3 RNF183 RNF186 RNF34 RNF41 RPL11 RPL26 RPS27L RPS3 RPS6KB1 RPS7 RRP8 RTKN2 RTL10 S100A8 S100A9 SCG2 SCN2A SCRT2 SELENOK SELENOS SENP1 SEPTIN4 SERINC3 SERPINE1 SFN SFPQ SFRP1 SFRP2 SGMS1 SGPL1 SGPP1 SH3RF1 SHH SHISA5 SIAH1 SIAH2 SIRT1 SIVA1 SKIL SLC25A5 SLC35F6 SMAD3 SNAI1 SNAI2 SNW1 SOD1 SOD2 SORT1 SP100 SRC SRPX SST SSTR3 STK11 STK24 STK25 STK3 STK4 STRADB STX4 STYXL1 SYVN1 TAF9 TAF9B TCF7L2 TERT TFDP1 TFDP2 TFPT TGFB1 TGFB2 TGFBR1 THBS1 TICAM1 TICAM2 TIMM50 TIMP3 TLR3 TLR4 TM2D1 TMBIM1 TMBIM6 TMC8 TMEM102 TMEM109 TMEM117 TMEM14A TMEM161A TNF TNFAIP3 TNFRSF10A TNFRSF10B TNFRSF10C TNFRSF12A TNFRSF1A TNFRSF1B TNFRSF25 TNFSF10 TNFSF12 TOPORS TP53 TP53BP2 TP63 TP73 TPD52L1 TPT1 TRADD TRAF1 TRAF2 TRAF7 TRAP1 TRIAP1 TRIB3 TRIM32 TRIM39 TXNDC12 TYROBP UACA UBB UBE2K UBE4B UBQLN1 UMOD UNC5B URI1 USP28 USP47 VDAC2 VNN1 WDR35 WNT4 WWOX XBP1 YAP1 YBX3 YWHAB YWHAE YWHAG YWHAH YWHAQ YWHAZ ZC3HC1 ZDHHC3 ZMYND11 ZNF205 ZNF385A ZNF385B ZNF622 ZSWIM2

Column: Table_1.xlsx-Supplementary_Table_1-Unnamed_2
Genes (51): AIM2 BAK1 BAX CASP1 CASP3 CASP4 CASP5 CASP6 CASP8 CASP9 CHMP2A CHMP2B CHMP3 CHMP4A CHMP4B CHMP4C CHMP6 CHMP7 CYCS ELANE GPX4 GSDMA GSDMB GSDMC GSDMD GSDME GZMB HMGB1 IL18 IL1A IL1B IL6 IRF1 IRF2 NLRC4 NLRP1 NLRP2 NLRP3 NLRP6 NLRP7 NOD1 NOD2 PJVK PLCG1 PRKACA PYCARD SCAF11 TIRAP TNF TP53 TP63

Column: Table_1.xlsx-Supplementary_Table_1-Unnamed_3
Genes (248): ABCC1 ABCC5 ABHD12 ACO1 ACSF2 ACSL1 ACSL3 ACSL4 ACVR1B ADAM23 AGPS AIFM2 AKR1C1 AKR1C2 AKR1C3 ALOX12 ALOX12B ALOX15 ALOX15B ALOX5 ALOXE3 ANO6 AR ARF6 ATF2 ATF3 ATF4 ATG5 ATG7 ATM ATP5MC3 BAP1 BCAT2 BECN1 BEX1 BMAL1 BRD4 BRD7 CA9 CAMKK2 CARS1 CAV1 CBS CCDC6 CD44 CD82 CDC25A CDH1 CDKN1A CDKN2A CDO1 CGAS CHAC1 CHMP5 CHMP6 CIRBP CISD1 CISD2 CISD3 CLTRN COPZ1 CP CPEB1 CS CYB5R1 CYGB DDR2 DECR1 DHODH DLD DNAJB6 DPP4 ECH1 EGFR EGLN2 ELAVL1 ELOVL5 EMC2 ETV4 EZH2 FABP4 FADS1 FADS2 FAR1 FBXW7 FH FTH1 FTL FTMT FXN FZD7 G6PD GALNT14 GCH1 GCLC GDF15 GJA1 GLRX5 GOT1 GPX4 GSK3B GSTM1 GSTZ1 HCAR1 HDDC3 HELLS HIF1A HMGB1 HMOX1 HSF1 HSPA5 HSPB1 IDH1 IDH2 IFNG IL1B IL6 IREB2 ISCU KDM3B KDM4A KDM5A KDM5C KDM6B KEAP1 KIF20A KLF2 KLHDC3 LAMP2 LCN2 LIFR LONP1 MAPK1 MAPK3 MAPK8 MDM2 MDM4 MEF2C METTL14 MGST1 MIB1 MICU1 MIOX MPC1 MT1G MTDH MTF1 MUC1 MYB MYCN NCOA4 NEDD4 NEDD4L NF2 NFE2L2 NFS1 NOX4 NQO1 NUPR1 OTUB1 PANX1 PANX2 PAQR3 PARK7 PDK4 PDSS2 PEBP1 PEDS1 PEX10 PEX12 PEX2 PEX3 PGD PHKG2 PIEZO1 PIR PLA2G6 PML POR PPARA PRDX6 PRKAA1 PRKAA2 PRKCA PROM2 PTGS2 PTPN18 PTPN6 QSOX1 RARRES2 RB1 RBMS1 RPL8 RRM2 SAT1 SCD SESN2 SIAH2 SIRT1 SIRT3 SIRT6 SLC11A2 SLC16A1 SLC1A5 SLC25A28 SLC39A7 SLC40A1 SLC7A11 SMG9 SMPD1 SNCA SOCS1 SOX2 SQSTM1 SRC SREBF1 SREBF2 SRSF9 STAT3 STING1 STK11 SUV39H1 TAFAZZIN TF TFAM TFAP2A TFRC TGFBR1 TLR4 TMBIM4 TNFAIP3 TP53 TP63 TRIB2 TRIM26 TRIM46 TSC1 TYRO3 USP11 USP35 VCP VDAC2 WWTR1 YAP1 YTHDC2 YY1AP1 ZEB1 ZFP36

Column: Table_1.xlsx-Supplementary_Table_1-Unnamed_4
Genes (365): ABL1 ABL2 ACER2 ADRA1A ADRB2 AKT1 AMBRA1 ATF6 ATG101 ATG13 ATG14 ATG2A ATG2B ATG5 ATG7 ATM ATP13A2 ATP6V0A1 ATP6V0A2 ATP6V0B ATP6V0C ATP6V0D1 ATP6V0D2 ATP6V0E1 ATP6V0E2 ATP6V1A ATP6V1B1 ATP6V1B2 ATP6V1C1 ATP6V1C2 ATP6V1D ATP6V1E1 ATP6V1E2 ATP6V1G1 ATP6V1G2 ATP6V1H AUP1 BAD BAG3 BCL2 BCL2L11 BECN1 BMF BNIP3 BNIP3L BOK C9orf72 CALCOCO2 CAMKK2 CAPN1 CAPNS1 CASP1 CASP3 CDC37 CDK5 CDK5R1 CHMP4A CHMP4B CISD2 CLEC16A CLN3 CLU CPTP CSNK2A2 CTSA CTTN DAP DAPK1 DAPK2 DAPK3 DAPL1 DCN DDIT3 DDRGK1 DEPDC5 DEPP1 DHRSX DNM1L DRAM1 DRAM2 EEF1A1 EEF1A2 EIF2AK4 EIF4G1 EIF4G2 ELAPOR1 EP300 EPM2A ERCC4 ERN1 EXOC1 EXOC4 EXOC7 EXOC8 FBXL2 FBXO7 FBXW7 FEZ1 FEZ2 FLCN FOXK1 FOXK2 FOXO1 FOXO3 FTH1 FTL FYCO1 FZD5 GAPDH GATA4 GBA1 GFAP GNAI3 GOLGA2 GPR137 GPR137B GPSM1 GSK3A GSK3B HAX1 HDAC6 HERC1 HGF HIF1A HMGB1 HMOX1 HSP90AA1 HSPA8 HSPB1 HSPB8 HTR2B HTRA2 HTT HUWE1 IFI16 IFNG IKBKG IL10 IL10RA IL4 IRGM ITPR1 KAT5 KAT8 KDM4A KDR KEAP1 KIF25 KLHL22 KLHL3 LACRT LAMP1 LAMP2 LAMP3 LAMTOR1 LAMTOR2 LAMTOR3 LAMTOR4 LAMTOR5 LARP1 LEP LEPR LGALS8 LRRK2 LRSAM1 LZTS1 MAP1LC3A MAP1LC3B MAP1LC3C MAP3K7 MAPK15 MAPK3 MAPK8 MAPT MCL1 MEFV MET MFN2 MFSD8 MID2 MLST8 MT3 MTCL1 MTCL2 MTCL3 MTDH MTM1 MTMR3 MTMR4 MTMR8 MTMR9 MTOR NCOA4 NEDD4 NLRP6 NOD1 NOD2 NPC1 NPRL2 NRBP2 NUPR1 OPTN ORMDL3 OSBPL7 PAFAH1B2 PARK7 PHB2 PHF23 PIK3C2A PIK3C3 PIK3CA PIK3CB PIK3R2 PIM2 PINK1 PIP4K2A PIP4K2B PIP4K2C PJVK PLEKHF1 PLK2 PLK3 POLDIP2 PRKAA1 PRKAA2 PRKAB1 PRKAB2 PRKACA PRKAG1 PRKAG2 PRKAG3 PRKD1 PRKN PSAP PTPN22 PYCARD QSOX1 RAB39B RAB3GAP1 RAB3GAP2 RAB7A RAB8A RALB RASIP1 RB1CC1 RETREG1 RETREG3 RHEB RIPK2 RMC1 RNF152 RNF41 RNF5 ROCK1 RPTOR RRAGA RRAGB RRAGC RRAGD RUBCN RUFY4 SCFD1 SCOC SEC22B SESN1 SESN2 SESN3 SH3BP4 SH3GLB1 SIRT1 SIRT2 SLC38A9 SMCR8 SMG1 SNCA SNRNP70 SNX32 SNX5 SNX6 SPTLC1 SPTLC2 SQSTM1 SREBF1 SREBF2 STAT3 STBD1 STING1 STK11 STUB1 SUPT5H SVIP SYNPO2 TAB2 TAB3 TBC1D14 TBC1D25 TBK1 TEX264 TFEB TICAM1 TIGAR TLK2 TMEM150A TMEM150B TMEM150C TMEM39A TMEM39B TMEM59 TOMM7 TP53 TP53INP1 TP53INP2 TPCN1 TPCN2 TREM2 TRIB3 TRIM13 TRIM14 TRIM21 TRIM22 TRIM27 TRIM34 TRIM38 TRIM5 TRIM6 TRIM65 TRIM68 TRIM8 TRIML1 TRIML2 TSC1 TSC2 TSPO UBA5 UBQLN1 UBQLN2 UBQLN4 UCHL1 UFC1 UFL1 UFM1 ULK1 USP10 USP13 USP30 USP33 USP36 UVRAG VDAC1 VPS13C VPS13D VPS26A VPS26B VPS35 WAC WASHC1 WDFY3 WDR24 WDR41 WDR6 WDR81 WIPI2 ZC3H12A ZKSCAN3 ZMPSTE24

Column: Table_1.xlsx-Supplementary_Table_1-Unnamed_5
Genes (94): AIFM1 ALOX15 BAX BCL2 BID BIRC2 BIRC3 CAMK2B CAPN1 CAPN2 CASP1 CASP8 CFLAR CHMP1A CHMP2A CHMP2B CHMP4A CHMP4B CHMP4C CHMP5 CHMP6 CHMP7 CYBB CYLD DNM1L EIF2AK2 FADD FAF1 FAS FASLG FTH1 FTL GLUD1 GLUD2 HMGB1 HSP90AA1 IFNAR1 IFNAR2 IFNB1 IFNG IFNGR1 IFNGR2 IL1A IL1B IL33 IRF9 JAK1 JAK2 JAK3 MAPK8 MLKL NLRP3 PARP1 PGAM5 PLA2G4A PPIA PPID PYCARD RBCK1 RIPK1 RIPK3 RNF31 SHARPIN SMPD1 SPATA2 SQSTM1 STAT1 STAT2 STAT3 STAT4 STAT5A STAT5B STAT6 TICAM1 TLR3 TLR4 TNF TNFAIP3 TNFRSF10A TNFRSF10B TNFRSF1A TNFSF10 TRADD TRAF2 TRAF5 TRPM7 TYK2 USP21 VDAC1 VDAC2 VDAC3 VPS4A XIAP ZBP1

Column: Table_1.xlsx-Supplementary_Table_1-Unnamed_6
Genes (27): ATP7A ATP7B CDK5RAP1 CDKN2A CISD1 DLAT DLD DNA2 ELP3 ETFDH FDX1 GLRX5 GLS HSPA1A HSPA1B ISCA2 LIAS LIPT1 MTF1 NTHL1 PDHA1 PDHB POLD1 POLE PPAT RTEL1 SLC31A1

Column: Table_1.xlsx-Supplementary_Table_1-Unnamed_7
Genes (6): ADPRS AIFM1 HSPA1A MIF OGG1 RNF146

Column: Table_1.xlsx-Supplementary_Table_1-Unnamed_8
Genes (12): ATG5 ATG7 BECN1 CDC42 CDH1 CTNNA1 CYBB MYH14 RHOA RNF146 RUBCN UVRAG

Column: Table_1.xlsx-Supplementary_Table_1-Unnamed_9
Genes (7): CAMP ELANE MIA MMP1 MPO PADI4 SLC8A1

Column: Table_1.xlsx-Supplementary_Table_1-Unnamed_10
Genes (219): ABCA2 ABCB9 ACP2 ACP5 ADGRE2 AGA AP1B1 AP1G1 AP1M1 AP1M2 AP1S1 AP1S2 AP1S3 AP3B1 AP3B2 AP3D1 AP3M1 AP3M2 AP3S1 AP3S2 AP4B1 AP4E1 AP4M1 AP4S1 ARF1 ARL8B ARSA ARSB ARSG ASAH1 ATP10B ATP13A2 ATP6AP1 ATP6V0A1 ATP6V0A2 ATP6V0A4 ATP6V0B ATP6V0C ATP6V0D1 ATP6V0D2 ATP6V1H BLK BLOC1S1 BLOC1S2 BORCS5 BORCS6 BTK CBL CD164 CD300A CD63 CD68 CD84 CHGA CLN3 CLN5 CLNK CLTA CLTB CLTC CLTCL1 CLU CPLX2 CTNS CTSA CTSB CTSC CTSD CTSE CTSF CTSG CTSH CTSK CTSL CTSO CTSS CTSV CTSW CTSZ DEF8 DNASE2 DNASE2B ENTPD4 FER FERRY3 FES FGR FLCN FOXF1 FTH1 FTL FUCA1 GAA GAB2 GALC GALNS GATA2 GBA1 GCC2 GGA1 GGA2 GGA3 GLA GLB1 GM2A GNPTAB GNPTG GNS GUSB HDAC6 HEXA HEXB HGS HGSNAT HMOX1 HPS6 HSPA8 HYAL1 IDS IDUA IGF2R IL13 IL13RA2 IL4 IL4R KIF1B KIT KXD1 LAMP1 LAMP2 LAMP3 LAMTOR1 LAPTM4A LAPTM4B LAPTM5 LAT LAT2 LGALS9 LGMN LIPA LRRK2 LYN M6PR MAN2B1 MANBA MAP1LC3A MAP6 MCOLN1 MFSD8 MILR1 MRGPRX2 MT3 MYH9 NAGA NAGLU NAGPA NAPSA NCOA4 NDEL1 NEDD4 NEU1 NPC1 NPC2 NR4A3 PDPK1 PIK3C3 PIK3CD PIK3CG PIP4K2A PIP4K2B PIP4P1 PLA2G15 PLA2G3 PLEKHM1 PLEKHM2 PPT1 PPT2 PSAP PSAPL1 PTGDR PTGDS RAB34 RAB3A RAB7A RAC2 RUBCNL S100A13 SCARB2 SGSH SLC11A1 SLC11A2 SLC17A5 SMPD1 SNAP23 SNAPIN SNX16 SNX4 SORL1 SORT1 SPAG9 SPHK2 SQSTM1 STXBP1 STXBP2 SUMF1 SYK SYTL4 TCIRG1 TFEB TMEM106B TPP1 TSLIG3A UNC13D VAMP7 VAMP8 VPS33A VPS33B VPS4A ZFYVE16

Column: Table_1.xlsx-Supplementary_Table_1-Unnamed_11
Genes (6): CA9 CHUK IKBKB IKBKG NFKB1 RELA

Column: Table_1.xlsx-Supplementary_Table_1-Unnamed_13
Genes (10): GYS1 LRPPRC NCKAP1 NDUFA11 NDUFS1 NUBPL OXSM RPN1 SLC3A2 SLC7A11

Column: Table_1.xlsx-Supplementary_Table_6-Gene
Genes (223): ABHD12 ACP5 AGA AGPS AKR1C3 AKT1 AP1B1 AP1M1 AP1M2 AP3B1 AP3M1 APPL1 ARL6IP5 ARRB2 ARSA ATG101 ATG2A ATP13A2 ATP6V0B ATP6V0C ATP6V0E2 ATP6V1A AUP1 BAD BAG5 BAK1 BCL2L1 BCL3 BIK BLOC1S1 BLOC1S2 BRD7 CAPNS1 CASP6 CD14 CD27 CD3E CD74 CDIP1 CDKN1A CEBPB CHCHD10 CHMP2B CHMP6 CHUK CLN3 CLTB CPTP CREB3 CTSD CTSF CTSO CTSW CUL2 DDIAS DDIT4 DDX5 DEDD2 DEF8 DNAJC10 DRAM2 ECH1 EMC2 ETFDH EXOC1 EZH2 FAR1 FASTK FERRY3 FES FGR FHIT FIGNL1 FIS1 G0S2 G6PD GAA GCLC GLUD1 GRINA GSDMD GSTM1 GYS1 GZMB HAX1 HDDC3 HEXB HGS HIP1R HMGB1 HMOX1 HPS6 HRAS HSP90AA1 HSPA8 HTRA2 IFI16 IFI27L1 IL10RA IL7 ISCA2 ITGA6 ITGAM JAK1 JUN KAT5 KDM6B KLHDC3 KRT18 LAMTOR3 LCN2 LIAS LONP1 LYN M6PR MAN2B1 MAP1LC3A MAP3K7 MAPK3 MAPK7 MCOLN1 MIB1 MSH2 MSH6 MUC1 MUL1 NAGPA NDUFA11 NEDD4 NEU1 NLE1 NTHL1 PDIA3 PDK2 PEA15 PELI3 PEX10 PF4 PHLDA3 PIAS4 PIDD1 PIK3R1 PINK1 PLA2G15 PLEKHF1 PLEKHM2 PLK2 PLSCR3 PMAIP1 POLD1 POR PPAT PPID PPP1CA PPP1R15A PPP3R1 PRELID1 PTGDS RAB3A RAC2 RARRES2 RBCK1 RELA RIPK2 RNF146 RPTOR S100A9 SERPINE1 SESN2 SFN SGPP1 SGSH SHARPIN SHISA5 SIRT2 SIRT6 SLC1A5 SLC35F6 SLC3A2 SNW1 SPHK2 SPTLC2 SQSTM1 SREBF1 STK11 STXBP2 TAB2 TCIRG1 TEX264 TFAM TFEB TFPT TICAM1 TIMM50 TMC8 TMEM117 TMEM150A TMEM161A TMEM39B TNFRSF1A TNFSF10 TNFSF12 TOPORS TP53 TP53INP2 TRADD TRIB2 TRIM22 TSPO TYROBP UBA5 UFL1 USP47 VDAC3 VPS35 VPS4A WDR24 WDR81 YTHDC2 YWHAB ZFP36 ZNF205 ZNF385A
